Paper: PMC11024792
Gene lists read by software from the paper's tables and supplementary files (Rummagene). Names were converted to human gene symbols, whatever the organism studied; row order is not kept.

Column: DataSheet_1.pdf-3-Primer
Genes (18): BGLAP CDKN2A SPARC ALPL RUNX2 VEGFA SERPINE2 HMOX1 ICAM1 SERPINE1 FASLG TP53 SOD2 IL6 CSF2 FAS CSF1 VCAM1

Column: DataSheet_1.pdf-4-GPR68
Genes (40): TRPM2 NCKAP5 KRT34 SCG5 CIITA BDKRB2 GREM1 ADAMTS14 IL1B EHF SLC7A5 NANOS1 SHISA2 ARL4C SERPINB2 GRIN2A BCL2A1 HLA-DRA SLCO2A1 BDKRB1 NKD2 HSPB7 VNN1 HLA-DPB1 THBD KRTAP2-3 CHDH IL19 CADM1 LIF HLA-DMB NPTX1 CYTIP OLFM2 CYP1A1 IL1RN RAB38 GDA FOXQ1 PLEKHA6

Column: DataSheet_1.pdf-5-FCRLA
Genes (39): KIT FUCA1 HLA-DPB1 ATP8A2 RCAN2 CD163 KRT23 IL17RB SLC16A6 HLA-DRB4 KRTAP1-5 TMEM132B TGM2 COMP ELFN2 RASSF2 NTN1 TFAP2C LACC1 MEOX2 RARRES1 KCTD12 ENTPD3 BLK HLA-DRB5 GDA HLA-DPA1 SLC37A2 ST8SIA5 ATP1B2 ADAMTSL2 MYBPH CCL3 CACNA2D3 CILP2 SLC14A1 ADGRF1 MARCO TYRP1

Column: DataSheet_1.pdf-6-CD74
Genes (41): EMP2 HLA-DQB1 GREM1 PLCG2 PTPRE STRA6 CYP1B1 HLA-DRB1 EGR2 TMEM132B SAMD12 RPS6KA5 LTF DRC10 PPP4R4 CHI3L1 KCND2 SIM2 MPP4 VWCE TAC1 EREG CDCP1 AMPD3 CYP39A1 FAM167A CA4 CDH13 ADGRF4 PLEKHA7 APOC3 GSG1 FAM20C DPEP1 NTM PECAM1 TEKT5 GNAO1 ADORA1 GPR39 VDR

Column: DataSheet_1.pdf-7-COL18A1
Genes (40): ADGRF5 RFX8 PIP TNFRSF8 VEGFA TNFSF14 LOXL4 FAM167A CDCP1 SECTM1 WFDC2 EMP2 TREM1 IDO1 ADAMTS5 SLC7A11 COLEC12 GNAO1 FOLR3 TMIGD3 RCAN2 SIPA1L2 CYP1B1 DRC11 CLMN LPXN PLEKHS1 TTC29 DAPK1 TIPARP CYGB MYZAP AADACL4 TDRD6 MMP7 C1QA CHAC1 BEX1 NFE2 CYTL1

Column: DataSheet_1.pdf-8-BDH1
Genes (38): CLIC6 FRMD3 UBD TFPI2 TWIST2 HLA-DPA1 ALDH1A3 CHDH ST6GALNAC3 CMKLR1 HECW2 COL25A1 CARD10 DEPTOR EVI2B ARHGEF3 SFRP2 RIN3 HLA-DOA BEND5 RFX8 SLA MYO5C LY6K ALOX5AP ATP8A2 SHANK2 SCN1A MICAL3 LBP TMEM119 GPAM TYRP1 EPHB2 KCNJ2 GDNF SGPP2 WFDC2

Column: DataSheet_1.pdf-9-FAM20C
Genes (44): F2RL3 SLC14A1 SLC35F3 CPNE7 MAFF LAMA3 AQP9 ARSG CDK15 GDNF CCL5 GREM2 FCMR IER3 SERPINE1 CDA DHRS3 LBH SLC43A3 FGF2 FOXF2 IL4I1 CYTH4 NMNAT2 PREX1 SLC2A5 SLC7A2 GDF5 SLC22A4 NCCRP1 OSBP2 DOK7 SGPP2 CD163L1 ARNT2 HMCN1 AOPEP PSAT1 EGR1 GPAM CLMN AK5 NEDD4 SLC7A14

Column: DataSheet_1.pdf-10-SLCO4C1
Genes (41): INHBE CYB561A3 TMEM171 KCNJ15 TGM2 TSPAN11 GBP5 ARSG CYP19A1 FGD4 ABTB2 SERINC2 CCR7 DOCK2 ZFYVE28 GSG1 FAM43A ADORA2B CCDC9B THBS2 LRIG1 RGL1 SPOCK1 HLA-DMA AMY1C FRMD3 DRC10 FOSL1 FRMPD4 STEAP3 CSF3 FRMD6 RFX8 SLC16A14 DPP4 SLC7A14 ZG16B FAM131B PLEKHS1 SLC14A1 EVI2A

Column: DataSheet_1.pdf-11-HLA-DPB2
Genes (41): JUP STEAP3 GDNF PSD3 LAMC2 ARHGAP22 TTC29 HLA-DMA CD7 RFX8 PADI1 SH3KBP1 CTSC PDIA5 SYNJ2 AMY1C PNPLA3 SNTB1 INMT FGD4 CPZ SERPINB8 RARRES2 SLC12A8 WDFY4 ANKRD29 PDE4DIP TPCN1 TMEM130 FGF1 EPHB2 SLC5A3 IER3 ORM1 ABHD5 PMAIP1 IL16 CCL20 NCR3 CDK5RAP2 ARMC9

Column: DataSheet_1.pdf-12-MT1E
Genes (35): CYP19A1 NOX4 ACKR3 GRK5 TREM1 SLC2A1 RUNX2 LRP5 TBX3 AJUBA KCNJ15 NTN4 MYPN PROSER2 NALCN ITGB2 SHOX IDO2 TWIST2 ST6GALNAC3 NEK6 MT1B TMEM217 SSH1 HMBOX1 IL6 MT1HL1 ORM2 XDH PLA2G4C GRIN2A INMT ACSL5 TMEM132A CFAP251

Column: DataSheet_1.pdf-13-C14orf132
Genes (38): LAMC2 KIF6 DGKI C14orf132 RPL27A ASNS CA13 TMEM200A PDIA5 DLC1 JUN ADAMTSL1 HMGA1 THBS2 LCE2A SLITRK6 MEF2A RFX8 TNFAIP6 GXYLT2 PTGIS RBMY1B PECAM1 RBP4 CDK5RAP2 LRRC32 GATA6 OLFML2B PTGFRN NRG1 CTSS TGFBI ITGB3 BMF UNC5B HMGA2 BMAL2 SLC7A7

Column: DataSheet_1.pdf-15-GNG11
Genes (40): RBPMS MLPH PLEKHG4 RAMP1 MICAL2 BICC1 BOD1 PKP3 NQO1 C14orf132 CPA4 MILR1 CMKLR1 FAP LOXL2 MYO1D COL27A1 ATF5 C8orf34 ABCC3 FRMPD4 ASPHD1 IL11 HEG1 PRKAR1B ATP13A3 SQOR BGLAP ANK1 APOLD1 TTC39C PIGW CRLF2 RFPL4AL1 MOK SLC38A1 FCN3 MFNG OR6C75 CTSC

Column: DataSheet_1.pdf-16-LOC388242
Genes (36): COXFA4L3 THBS1 TNS4 SLC38A1 PDZK1IP1 UBIAD1 ADAMTS6 PRICKLE1 MYOF C10orf90 GFPT2 CSRP2 SLAMF8 ATP8B1 ZPR1 DIPK2B SH3BP4 MT1X PPL TAFA5 HSD17B2 TRPM3 TBC1D8 DRC11 DHFR CFI GPER1 PMF1-BGLAP FTHL17 SPMIP7 TRIOBP ERC2 NETO1 HS3ST3B1 CPXM2 LURAP1L

Column: DataSheet_1.pdf-17-MYO1D
Genes (40): DGLUCY MYO1B DSP GALNT5 NMB SUSD1 HELB MAPK13 FOLR1 C6orf132 EFNA5 DLG1 SLC2A11 CD9 CDC42EP2 LMBR1 TMEM178B CYB5A IFT57 SPOCD1 CXCL1 MRPS6 CABLES1 ARG2 RTL6 SEMA5A PALMD IL6 P2RY6 SMAD3 CFI SHC3 MN1 ATP13A3 MMP2 HOXC8 CCN5 PAMR1 HGFAC SLC1A5

Column: DataSheet_1.pdf-18-E2F7
Genes (30): CYP3A7 PLAT SGCD GSTM3 ANK3 HMGA2 RNF157 NEDD4L LBH ZNF44 ADGRL4 TPST1 ZC3H12C ARNT2 KY STK32C COL6A1 GRIK2 TNFRSF12A B3GALNT1 FJX1 KCNMA1 DMKN TNS3 ZC3H12A EPHA5 MTHFS VSTM4 LEKR1 MPRIP

Column: DataSheet_1.pdf-19-AMT
Genes (41): EFCAB12 PAPSS2 PLCE1 ADHFE1 SMOC1 STOM POLI PAQR4 LPA MYL2 FAR1 CFH SMAD9 AHNAK SLC40A1 ACER1 MAP2K6 CALCOCO2 CRADD SSBP3 SESTD1 HCK DLX5 NRBP2 KCNMB4 ZDHHC23 SIX2 F7 FHIP2B MPPE1 FCN3 ROS1 FAM110B AGRN TRIM35 GADD45A TLL1 PTGDS GSN LIMCH1 AP1S3

Column: DataSheet_1.pdf-20-METTL7A
Genes (40): TLE4 NID2 WDR27 MX1 ROGDI ARHGAP5 DBP INHA NID1 GDF1 MAML2 LMOD1 APOL4 PRDM1 RSAD2 ARHGDIB CRIP1 JPH2 STX11 PSORS1C1 ZNF396 SSC5D TMEM190 PMEL DRD4 ARHGEF9 IFIT1 CALML4 NRCAM BMP4 TMEM8B NFU1 COX11 NUAK2 NR6A1 SLC27A3 PDLIM1 TCEAL6 PPP2R2B ABCC6

Column: DataSheet_1.pdf-21-FYN
Genes (38): CLU PLCB4 ZDHHC11 LRRC66 HAUS7 CP RGCC SEMA3C PF4V1 CRY2 PTGFR SAXO4 WFIKKN2 CAPS KLF6 ZNF701 NUDT4 HACD4 SAT1 CBLB DCLK1 TENM2 SUSD5 PLAC9 AVPI1 ISG15 FBLN1 THEMIS2 NTNG2 MOCOS ID1 MAST1 CTDSPL SORBS1 HS1BP3 SMAD6 STK17B CCNO

Column: DataSheet_1.pdf-22-TMSB4X
Genes (39): CEMIP SIRPB1 FBXL14 FOXO6 TEX19 PPARGC1A KCNK6 NEDD9 PALM3 PRRX1 TMEM40 LSAMP ENDOV ACTG2 NDNF RELN FSCN2 SOCS2 HMOX2 FKBP5 BRICD5 NT5M KDM4B MAN1C1 ZBTB37 BRSK2 PRR20B NFRKB ENC1 ANGPT1 FGD6 BTBD3 TDRKH CAMKK1 GPX3 DSEL TBXAS1 RNF112 SCARA5

Column: DataSheet_1.pdf-23-P4HA3
Genes (38): CNTRL SPTSSA SERHL2 SMAD9 PPARG SLC25A36 RNF122 TSPAN9 SCUBE2 HTRA3 IFITM2 DUSP23 TUBB2B HTR2A ISLR GPRC5B CDK2 ANGPTL1 HSD17B6 CSGALNACT1 ENDOD1 STON1 STK33 FNDC10 HR ANKH NT5E C19orf73 TRIM54 ASIC1 SLC25A35 ICAM5 BCL2L11 KCNE4 IL11RA AGBL2 AVPI1 FAM76A

Column: DataSheet_1.pdf-24-RAC3
Genes (36): SPIRE2 DUSP1 IFITM1 REEP4 PCDHB4 DNAJC6 TSPAN14 FIBIN FADS2 RDH10 RCL1 SLC4A11 GCK DIO2 SPRY1 ATP10A ACSS1 STON1 SAP30 OASL MAMLD1 PARD6B STS CRP SYTL2 ENPP1 PDLIM7 MAP4K2 HP GRAMD2B SLC26A6 DENND3 IGF1 GPHRB IKZF2 C20orf204

Column: DataSheet_1.pdf-25-SNCAIP
Genes (38): HAPLN3 SCAPER PER2 S1PR3 PARD6G CCDC80 CC2D2A MYBPC1 SEBOX FAM234A SDC1 ABCA2 CDHR4 MCTP1 LOC647264 SLC29A1 KAT2B MICAL1 ELANE RCOR2 TRIM7 ABLIM2 PPARG RPGR CNTNAP3B OSBPL5 PLCE1 GPC3 GPC6 C1QL1 CHST3 SLC8A1 DDR1 ADGRG6 TJP2 KRTCAP3 CPEB2 TMEM64

Column: DataSheet_1.pdf-26-KIF26B
Genes (42): WSB1 KIAA1671 PLCXD1 IMPA2 PTPRQ CEACAM1 IRX3 MYO15B TPM1 DNAJC1 MTMR11 TRMT9B SEPTIN4 SAMHD1 MC1R ABCA7 FMO2 CFH ADIRF RNF115 BCL2L11 HPR PTGER2 C1orf35 FOXD2 CDH10 ARRDC2 TRNP1 TTYH1 ENPP1 GPC6 PHF20 OPN3 JPH4 TMTC1 MICAL1 COL4A1 COL4A4 TLR4 KITLG PLPP3 PTGFR

Column: DataSheet_1.pdf-27-CHRDL1
Genes (40): SLC7A8 ODAD3 LDHC ZNF3 S1PR3 OSBPL5 FBLN1 CP STEAP2 TMC4 MFSD2A AGTR1 KANK1 TCEAL2 FAM89A IFNGR1 FBLN2 SDC3 DUSP5 CRIP2 GPCPD1 PDGFRB GK5 PLCB2 ROS1 STARD9 CFH GSTT2 FNDC3A NT5E MYO10 NEK3 PER3 RETREG1 ENPP3 SORT1 YJEFN3 CDO1 MEIS1 BMP2

Column: DataSheet_1.pdf-28-DSCR8
Genes (39): DOCK3 CD99 H2AC25 RASIP1 JADE1 CFHR3 NDE1 AQP7 LAMA2 PLCXD1 TCF21 JAKMIP2 MGARP NFASC IL15 CCDC121 FAHD2A IRF7 F2RL1 ENTPD1 MAP4K3 STAC2 GAGE7 PIEZO2 CORO6 ROR2 PBX4 MAMLD1 LRRIQ1 ASPN IL17RE EPHB1 TMTC1 GLCCI1 GPX6 PPP1R3C GFRA1 NES PRR5L

Column: DataSheet_1.pdf-30-AQP7P1
Genes (37): SH3BP5 HAS1 HIPK2 FIBCD1 CHMP1B TNFSF10 PITPNM1 LIMS2 LIN7A PCDH18 CCDC80 SLCO1B3 VMO1 LRATD1 LYPD6 C1orf87 PEX11A CPEB1 FOXO1 CNR1 HES7 DAB2IP CHRDL1 FUOM GALNT12 COL7A1 TFPI BTG2 EDIL3 RASD1 F2R SYCE3 PMS2 C9orf72 PTPRG AGT WFDC3

Column: DataSheet_1.pdf-33-KLF2
Genes (39): TNNI2 GPD1L MTARC1 OSR2 ABCC9 SORBS1 LMO3 PFKFB4 SMIM43 LRFN4 SPP1 FBXO24 PALM GASK1B CDH6 S1PR3 DHRS12 PC ACTA2 FCRL6 C1orf167 GABBR2 C7 STC1 TPRG1 HAS1 HIF3A DHCR24 GALNT1 PCDH18 GALNT15 ATP8B4 CFD CELF2 MATN3 MMP12 TRIM7 ABTB3 NIPAL2

Column: DataSheet_1.pdf-35-JAG1
Genes (35): NPY2R CREB3L3 EPHB6 TLE6 CRLF1 PTPRO MATN3 APOL4 MATN2 MME NFASC EPS8L1 OXTR ID4 AREG ANGPTL5 C6 PDE4D C11orf96 LY75 VCX2 IBSP TMEM100 CADM3 LDAF1 CHST7 IGFBP2 JAK2 C11orf86 TENM2 SPX ADRA2C GRIN3B MTARC1 FSD1L

Column: DataSheet_1.pdf-36-PTPRQ
Genes (37): ID3 PLXNA4 PPP1R14A PLPP1 LEPR FGF12 FGF7 MRO PKDCC MME TRABD2A PLCL1 ITIH3 AMPH FAM162B ARHGEF37 PLXNA2 PTK2B PPP1R1C S100P NPR3 AREG PRL CDKN1C TOX ALCAM PTH1R RERGL TLE6 CLEC3B MAP2 MAOA LFNG PDE4D AFF2 MARCHF10 GGT5

Column: DataSheet_1.pdf-37-APOL4
Genes (41): ADGRG2 RHOB PDE4D DDIT4L ANO3 ST6GAL1 HEY1 RAB37 CCDC85A LDHD HAPLN1 APLN OTOGL MMP3 IL18R1 MGAT4C PLIN4 RIMS1 NEBL CPAMD8 CCN2 A2M ISM1 RAI2 PDK4 MBP BBOX1 AFF2 SYN2 OMD TMOD1 ALDH1L1 NR4A3 HOPX ACKR1 SLC16A12 KCNB1 PDE1A TRABD2A DKK1 MOB3B

Column: DataSheet_1.pdf-38-IL1RL1
Genes (29): STMN2 ABLIM2 PLIN1 PROK1 MGP RGS18 NEU4 C11orf87 FZD8 AARD TRARG1 NPY2R SCARA5 SPARCL1 SUSD2 RASGRP2 EMCN FOXI1 CCDC85A IL33R IL18R1 FGF7 CIDEC PDE10A SYT12 PCSK1 BRSK2 GPC3 FRZB

Column: DataSheet_1.pdf-41-TREM1
Genes (39): MT1E TMSB15A CLMN RGS4 CYP1A1 RBP4 CDH13 DEPTOR KCTD12 PLIN2 GATA6 MT1X ZG16B CYP1B1 NGEF NANOS1 PECAM1 SLC12A8 RCAN2 RBMY1B CPZ KRT23 MNMIP1 TNFSF14 CYTH4 MT1B ARHGAP22 ABHD5 SERPINA3 ZNF385D TMEM217 TEKT5 VEGFA TDRD9 GDNF DOCK8 SAMD12 HMGA2 LTF

Column: DataSheet_1.pdf-42-TIAM1
Genes (46): MYO19 MT1A DRC11 RARRES2 CADM1 SLC43A3 DHRS3 SERPINA3 PREX1 HILPDA TCAF2 TGM2 KRT34 RFX8 TMEM171 LRIG1 CSF1R TWIST2 LRRC32 IL1B LOXL4 FRMD3 HLA-DMA CA4 SLC38A5 ZACN HLA-DPA1 TNFRSF10D KRT18 FAM167A LACC1 GPER1 LAMA3 IPO4 CHI3L1 SLC26A4 DCBLD2 ALOX5AP NMNAT2 STXBP6 NETO2 EMP2 PLCG2 SGPP2 SVIL CYGB

Column: DataSheet_1.pdf-43-GPAM
Genes (45): AADACL4 HLA-DMA PKP3 UHRF1 FBL ADORA1 FAM20C H3C2 PRICKLE1 MARCO RPL28 RFX8 PLK2 STEAP3 IER3 ANKRD29 PCLAF MT1M MT1G ADGRF5 HHIP CDK5RAP2 TCF7 HPR PAX6 COL25A1 FHL2 SIPA1L2 INSC DLK2 PPL ASPHD1 RIN3 SLC2A1 IMPDH2 ADAMTS5 CLIC6 HP EGR1 BHLHE41 THBS2 TMEM255B GDNF TWIST2 NOX4

Column: DataSheet_1.pdf-44-TOR4A
Genes (42): MCM2 ERCC6L UHRF1 BLM TYMS STEAP3 SULF2 IL17D FANCA KRT19 MT1X EIF4B SPC25 GXYLT2 RPS23 RPL3 C14orf132 HHAT JUN MAPK13 STX1A PRRX2 ARHGEF3 SPOCK1 SERPINB8 ACCSL CYTL1 MCM5 SLA ORM2 KRTAP1-5 SFPQ AHRR LRRC17 RFPL4AL1 PHEX CARHSP1 GPATCH4 CPNE7 TMEM200A NEK6 LSR

Column: DataSheet_1.pdf-49-MS4A7
Genes (38): MFSD2A MATN3 CELF2 ID2 ROS1 CFH CSRP1 THEMIS2 FLCN OSR2 NTNG2 NEDD9 LRRC66 APOL6 SERHL2 NAV3 FBLN2 PDPR CHRDL1 HAPLN3 FOXO1 RIGI FAM89A ANGPTL1 RSPO3 PRDM1 SLC4A5 AGBL2 STEAP2 ALCAM LGALS9C HIPK2 LIFR OBSL1 CFHR3 FUOM NPR3 HES7

Column: DataSheet_1.pdf-57-AREG
Genes (40): FOXI1 MGP ALDH1L1 IRF7 AREG OTOGL RIMS1 NEU4 PDE4D MAOA ADGRG2 PCSK1 IL18R1 SCARA5 CCDC85A OXTR SYN2 PLIN1 FRZB BRSK2 PDE10A SPARCL1 PROK1 RSAD2 NR4A3 CPAMD8 RASGRP2 SYT12 MMP3 A2M GPC3 TRARG1 SUSD2 IL33R AFF2 NFASC IFI27 STMN2 NEBL WFDC1
